Paper: PMC3234101
Source: Rummagene, which extracts columns of genes from supplementary tables. Genes are given as human symbols even where the study used another organism, and not in the table's order.

Column: an003e070add.pdf-14-Molecules
Caption: Supplementary data
Genes (15): RASA1, GNB1, STAT1, IYD, LPL, MEF2C, AASDH, P4HA1, ORAI1, RAF1, SRR, SMPD3, SIN3A, MAP2K6, GANC
